Paper: PMC10011132
Gene lists read by software from the paper's tables and supplementary files (Rummagene). Names were converted to human gene symbols, whatever the organism studied; row order is not kept.

Column: 41588_2023_1327_MOESM6_ESM.xlsx-IBD_candidate_genes-gene_id; 41588_2023_1327_MOESM6_ESM.xlsx-IBD_candidate_genes-symbol
Caption: confidence of being causally related to either Crohn’s disease or ulcerative colitis (Supplementary Table **4**)  IBD candidate gene information
Genes (42): BTBD8, CAMK2A, CCL2, CD40, CD6, CDKAL1, CREM, CUL1, DUSP5, FCGR2A, FOS, FOSL2, FOXO1, ICOSLG, IFNG, IFNGR2, IL12B, IL2, IPMK, IRF4, IRF8, IRGM, LACC1, MAP3K8, PDGFB, PRDM1, PRKCB, PTGER4, PTPN2, PTPRC, RASGRP1, RGS14, RIPK2, RORC, RPS6KA4, RPS6KB1, SATB1, SH2B3, SKAP2, STAT4, TRIB1, ZEB2

Column: 41588_2023_1327_MOESM6_ESM.xlsx-Curated_IBD_seed_genes-Gene
Caption: confidence of being causally related to either Crohn’s disease or ulcerative colitis (Supplementary Table **4**)  IBD candidate gene information
Genes (36): ADCY7, ATG16L1, BACH2, CARD9, FUT2, HGFAC, HNF4A, IFIH1, IL10, IL18RAP, IL23R, IL2RA, ITGA4, ITGAV, JAK2, LRRK2, MST1, NCF4, NOD2, NR5A2, OSMR, PLCG2, PPIF, PTPN22, RELA, RNF186, SDF2L1, SLAMF8, SLC39A8, SMAD3, SP140, STAT3, TAGAP, TMEM258, TNFAIP3, TYK2

Column: 41588_2023_1327_MOESM6_ESM.xlsx-L2G_IBD_seed_genes-top_gene
Caption: confidence of being causally related to either Crohn’s disease or ulcerative colitis (Supplementary Table **4**)  IBD candidate gene information
Genes (176): ABCB5, ADCY3, AKAP11, ATG16L1, AUH, BACH2, BANK1, BOK, BSN, BTBD8, C17orf67, C1orf141, C7orf33, CAMK2A, CARD9, CARS1, CCL2, CCL20, CCND3, CCR2, CD226, CD40, CD6, CDKAL1, CEBPB, CEP43, CIITA, CLN3, CPEB4, CSPG5, CUL1, CUL2, CXCR2, CYLD, DAP, DENND1B, DLD, DNMT3A, DNMT3B, DUSP5, EPB41L4A, EPHB4, ERAP2, ERRFI1, ETS1, FADS2, FAM171B, FCGR2A, FERMT1, FOS, FOSL2, FOXO1, FOXP1, FUT2, GALC, GCKR, GLYAT, GNA12, GPR18, GPR35, GRID2IP, HECTD4, HHEX, HNF4A, HORMAD1, HR, ICOSLG, IFIH1, IFNG, IFNGR2, IKZF1, IL10, IL12B, IL18R1, IL1R2, IL2, IL21, IL2RA, IMPG2, INAVA, INTS11, IPMK, IRF4, IRF6, IRF8, IRGM, ITGA4, ITLN1, JAK2, KCNMB4, LITAF, LPP, LRRC32, LRRK2, LSP1, LY75, MACF1, MAP3K8, MUC1, NDFIP1, NFATC1, NKX2-3, NOS2, NR5A2, NXPE1, OLIG3, OR5AR1, OSER1, OSGIN2, OSMR, PDGFB, PITX1, PLAU, PLCG2, PLCL1, PPP5C, PRDM1, PRKCB, PSMG1, PTGER4, PTPN2, PTPRC, PUS10, RASGRP1, RBPJ, RGS14, RMI2, RNF186, RORC, RPS6KA4, SATB1, SBNO2, SH2B1, SH2B3, SIRPG, SKAP2, SLC22A5, SLC39A11, SLC7A10, SMAD3, SMAD7, SMURF1, SOX4, SP140, SPRED2, STAT3, STAT4, SUFU, SYMPK, TAGAP, TBC1D1, TBC1D5, TET2, THADA, THEMIS, TNFRSF14, TNFRSF6B, TNFSF15, TNFSF18, TRAF3IP2, TRIB1, TSPAN14, TUBD1, TYK2, UBE2L3, UBE2V2, UQCR10, USP12, USP25, ZBTB40, ZEB2, ZFP36L1, ZMIZ1, ZNF366, ZNF831, ZPBP2

Column: 41588_2023_1327_MOESM6_ESM.xlsx-L2G_IBD_seed_genes-selected_seed_gene_L2G_0_5
Caption: confidence of being causally related to either Crohn’s disease or ulcerative colitis (Supplementary Table **4**)  IBD candidate gene information
Genes (114): ABCB5, ADCY3, AKAP11, ATG16L1, AUH, BACH2, BANK1, BOK, BTBD8, C17orf67, C1orf141, C7orf33, CAMK2A, CARS1, CCL2, CCL20, CCND3, CD226, CD40, CD6, CDKAL1, CEBPB, CEP43, CPEB4, CUL1, CUL2, DAP, DENND1B, DNMT3A, DUSP5, ERAP2, ERRFI1, ETS1, FAM171B, FCGR2A, FERMT1, FOS, FOSL2, FOXP1, FUT2, GALC, GCKR, GNA12, GPR35, HHEX, HNF4A, HORMAD1, HR, IFIH1, IFNG, IFNGR2, IKZF1, IL12B, IL18R1, IL1R2, IL2RA, IMPG2, INAVA, IPMK, IRF6, IRF8, IRGM, ITGA4, JAK2, LITAF, LRRC32, LRRK2, LY75, MAP3K8, NDFIP1, NFATC1, NKX2-3, NOS2, NR5A2, NXPE1, OLIG3, OSER1, OSMR, PITX1, PLAU, PLCG2, PPP5C, PRDM1, PRKCB, PTPN2, PTPRC, PUS10, RASGRP1, RGS14, RORC, SATB1, SBNO2, SH2B3, SIRPG, SLC39A11, SLC7A10, SMAD3, SOX4, SP140, SPRED2, STAT3, STAT4, TAGAP, TET2, THEMIS, TNFRSF6B, TRIB1, TSPAN14, TUBD1, ZBTB40, ZEB2, ZFP36L1, ZNF366, ZNF831

Column: 41588_2023_1327_MOESM6_ESM.xlsx-L2G_IBD_seed_genes-locus_curated_gene
Caption: confidence of being causally related to either Crohn’s disease or ulcerative colitis (Supplementary Table **4**)  IBD candidate gene information
Genes (35): ATG16L1, BACH2, CARD9, FUT2, HGFAC, HNF4A, IFIH1, IL10, IL18RAP, IL23R, IL2RA, INAVA, ITGA4, ITGAV, JAK2, LRRK2, MST1, NCF4, NR5A2, OSMR, PLCG2, PPIF, PTPN22, RELA, RNF186, SDF2L1, SLAMF8, SLC39A8, SMAD3, SP140, STAT3, TAGAP, TMEM258, TNFAIP3, TYK2

Column: 41588_2023_1327_MOESM5_ESM.xlsx-network_3C-ENSG; 41588_2023_1327_MOESM5_ESM.xlsx-network_3C-gene
Caption: and fasciitis related that are predicted to have a common determining gene module (Fig. **3**)  Detailed gene and gene module information for examples in Figs. 3c,d and 4c
Genes (57): APCDD1, B3GALT2, CAPRIN2, CHST9, DKK1, DKK2, DKK4, FAM3B, FRZB, FZD1, FZD10, FZD2, FZD3, FZD5, FZD6, FZD7, FZD8, FZD9, KREMEN1, KREMEN2, LRP5, LRP6, NDP, PORCN, PRSS37, RASD2, RNF43, RSPO1, RYK, SFRP1, SFRP2, SFRP4, SFRP5, SOST, SOSTDC1, TMED5, WIF1, WLS, WNT1, WNT10A, WNT10B, WNT11, WNT16, WNT2, WNT2B, WNT3, WNT3A, WNT4, WNT5B, WNT6, WNT7A, WNT7B, WNT8A, WNT8B, WNT9A, WNT9B, ZNRF3

Column: 41588_2023_1327_MOESM5_ESM.xlsx-network_3D-ENSG
Caption: and fasciitis related that are predicted to have a common determining gene module (Fig. **3**)  Detailed gene and gene module information for examples in Figs. 3c,d and 4c
Genes (148): AGER, ALOX15, ALOX5, ARL5B, BTK, CASP1, CCL2, CD14, CD19, CD27, CD28, CD36, CD40, CD69, CD80, CD83, CD86, CLEC7A, CNPY3, CRLF2, CSF2, CSF2RA, CSF2RB, CSF3, CTLA4, DHRS3, DNAJB9, EOMES, ETV5, FOXP3, GZMB, HAVCR2, IDO1, IFNA1, IFNAR1, IFNAR2, IFNG, IFNGR1, IL10, IL10RA, IL12A, IL12B, IL12RB1, IL12RB2, IL13, IL13RA1, IL15, IL17A, IL17F, IL18, IL18BP, IL18R1, IL18RAP, IL1A, IL1B, IL1R1, IL1R2, IL1RAP, IL1RN, IL2, IL21, IL21R, IL22, IL23R, IL27RA, IL2RA, IL2RB, IL2RG, IL3, IL33, IL33R, IL37, IL3RA, IL4, IL4R, IL5, IL5RA, IL6, IL6R, IL6ST, IL7, IL9, IL9R, IRAK1, IRAK2, IRAK3, IRAK4, ITGAM, ITGAX, JAK1, JAK3, KLRB1, LBP, LEP, LY96, MAOA, MITF, MRC1, MUC5AC, MYD88, NLRC4, NLRP1, NLRP3, NMI, NT5E, OSM, PRF1, PTGS2, SARM1, SELL, SFTPA1, SFTPA2, SFTPB, SFTPD, SGMS1, SIGIRR, SIGLEC10, SIGLEC9, SMPD1, STAT1, STAT3, STAT4, STAT5A, STAT5B, STAT6, TBX21, TICAM2, TIRAP, TLR1, TLR10, TLR2, TLR3, TLR4, TLR5, TLR6, TLR7, TLR8, TLR9, TNF, TNFRSF13B, TNFRSF18, TNFRSF1B, TNFRSF4, TNFSF4, TSLP, TYK2, UGCG, XBP1

Column: 41588_2023_1327_MOESM5_ESM.xlsx-network_3D-gene
Caption: and fasciitis related that are predicted to have a common determining gene module (Fig. **3**)  Detailed gene and gene module information for examples in Figs. 3c,d and 4c
Genes (149): AGER, ALOX15, ALOX5, ARL5B, BTK, CASP1, CCL2, CD14, CD19, CD27, CD28, CD36, CD40, CD69, CD80, CD83, CD86, CLEC7A, CNPY3, CRLF2, CSF2, CSF2RA, CSF2RB, CSF3, CTLA4, DHRS3, DNAJB9, EOMES, ETV5, FOXP3, GZMB, HAVCR2, IDO1, IFNA1, IFNAR1, IFNAR2, IFNG, IFNGR1, IL10, IL10RA, IL12A, IL12B, IL12RB1, IL12RB2, IL13, IL13RA1, IL15, IL17A, IL17F, IL18, IL18BP, IL18R1, IL18RAP, IL1A, IL1B, IL1R1, IL1R2, IL1RAP, IL1RN, IL2, IL21, IL21R, IL22, IL23R, IL27RA, IL2RA, IL2RB, IL2RG, IL3, IL33, IL33R, IL37, IL3RA, IL4, IL4R, IL5, IL5RA, IL6, IL6R, IL6ST, IL7, IL9, IL9R, IRAK1, IRAK2, IRAK3, IRAK4, ITGAM, ITGAX, JAK1, JAK3, KLRB1, LBP, LEP, LY96, MAOA, MITF, MRC1, MUC5AC, MYD88, NLRC4, NLRP1, NLRP3, NMI, NT5E, OSM, PRF1, PTGS2, SARM1, SELL, SFTPA1, SFTPA2, SFTPB, SFTPD, SGMS1, SIGIRR, SIGLEC10, SIGLEC5, SIGLEC9, SMPD1, STAT1, STAT3, STAT4, STAT5A, STAT5B, STAT6, TBX21, TICAM2, TIRAP, TLR1, TLR10, TLR2, TLR3, TLR4, TLR5, TLR6, TLR7, TLR8, TLR9, TNF, TNFRSF13B, TNFRSF18, TNFRSF1B, TNFRSF4, TNFSF4, TSLP, TYK2, UGCG, XBP1

Column: 41588_2023_1327_MOESM5_ESM.xlsx-network_4C-ENSG; 41588_2023_1327_MOESM5_ESM.xlsx-network_4C-gene
Caption: and fasciitis related that are predicted to have a common determining gene module (Fig. **3**)  Detailed gene and gene module information for examples in Figs. 3c,d and 4c
Genes (406): ADAM10, ADAM8, ADAR, ADCY1, ADCY2, ADCY3, ADCY4, ADCY5, ADCY6, ADCY7, ADCY8, ADCY9, ADGRG3, ADRA1A, ADRA1B, ADRA1D, AGPAT2, AGTR1, ALDH3B1, ANO6, AP1M1, ARHGEF25, ARIH1, ARL8A, ATP11A, ATP6AP2, ATP6V0C, ATP6V1D, ATP8A1, ATP8B4, AVP, AVPR1A, AVPR1B, B2M, B4GALT1, BRS3, BST1, BST2, BTNL2, C1QTNF6, CCK, CCKAR, CCKBR, CD177, CD300A, CD33, CD36, CD44, CD47, CD53, CD59, CD68, CD93, CDC25A, CDC50A, CEACAM1, CEACAM3, CEACAM6, CEACAM8, CHRM1, CHRM3, CHRM5, CHRNB4, CIITA, CKAP4, CLEC12A, CLEC4C, CLEC4D, CLEC5A, CMTM6, CPNE3, CTSB, CTSK, CTSL, CTSV, CYBA, CYBB, CYSLTR1, CYSLTR2, CYSTM1, DDX60, DEGS1, DGAT1, DGKA, DHX58, DNAJC13, DNAJC5, EDN1, EDN2, EDN3, EDNRA, EDNRB, EGR1, F2, F2R, F2RL1, F2RL2, F2RL3, FAM47E-STBD1, FAP, FCAR, FCER1G, FCER2, FCGR1A, FFAR1, FFAR2, FFAR3, FFAR4, FRMPD3, FSTL4, GAA, GAST, GBP1, GBP2, GBP3, GBP4, GBP5, GBP6, GBP7, GCG, GCGR, GHSR, GNA11, GNA12, GNA13, GNA14, GNA15, GNAL, GNAQ, GNAS, GNRH1, GNRH2, GNRHR, GPR132, GPR143, GPR39, GPR4, GPR65, GPR68, GPR84, GPRC6A, GRK2, GRK5, GRM1, GRM5, GRP, GRPR, HCRT, HCRTR1, HCRTR2, HGSNAT, HLA-A, HLA-B, HLA-C, HLA-DPA1, HLA-DPB1, HLA-DQA1, HLA-DQA2, HLA-DQB1, HLA-DQB2, HLA-DRA, HLA-DRB1, HLA-DRB5, HLA-E, HLA-F, HLA-G, HMOX2, HRH1, HTR2A, HTR2B, HTR2C, HVCN1, ICAM1, IFI27, IFI30, IFI35, IFI44, IFI44L, IFI6, IFIH1, IFIT1, IFIT2, IFIT3, IFIT5, IFITM1, IFITM2, IFITM3, IFNA1, IFNA10, IFNA14, IFNA16, IFNA17, IFNA2, IFNA21, IFNA4, IFNA6, IFNA7, IFNA8, IFNAR1, IFNAR2, IFNB1, IP6K2, IRF1, IRF2, IRF3, IRF4, IRF5, IRF6, IRF7, IRF8, IRF9, ISG15, ISG20, ITGAL, ITGAM, ITGAV, ITGAX, ITGB2, KALRN, KCNAB2, KIR2DL1, KIR2DL3, KIR2DL4, KIR3DL1, KIR3DL2, KISS1, KISS1R, KLRC1, KLRC2, KLRD1, LAG3, LAIR1, LAMP2, LAMTOR1, LAMTOR2, LAMTOR3, LGMN, LILRB1, LILRB2, LILRB3, LPAR4, LPAR6, LPCAT1, LPCAT4, LTB4R, LTB4R2, MAGT1, MBOAT2, MCEMP1, MGAM, MGST1, MID1, MLEC, MLN, MLNR, MMP25, MOGAT1, MOSPD2, MS4A3, MT2A, MX1, MX2, NBEAL2, NCAM1, NCSTN, NDUFC2, NMB, NMBR, NPFF, NPFFR1, NPFFR2, NPS, NPSR1, NTS, NTSR1, NTSR2, OAS1, OAS2, OAS3, OASL, OLR1, OPN4, ORMDL3, OXT, OXTR, P2RX1, P2RY1, P2RY10, P2RY11, P2RY2, P2RY6, PGRMC1, PIGR, PIK3R2, PIK3R3, PLAU, PLAUR, PLCB1, PLCB2, PLCB3, PLCB4, PLD1, PML, POMC, PRDM1, PROK1, PROK2, PROKR2, PTAFR, PTCD2, PTGER1, PTGFR, PTPRB, PTPRJ, QRFP, QRFPR, RAB14, RAB37, RAB3D, RAB44, RAP1A, RAP2B, RAP2C, RIGI, RLN3, RNASEL, RSAD2, RTP1, RTP4, SAMD9L, SAMHD1, SCAMP1, SERPINB6, SIGLEC14, SIRPA, SIRPG, SLC11A1, SLC15A4, SLC27A2, SLC2A3, SLC2A5, SLC44A2, SLCO4C1, SNAP23, SNAP25, SP100, SP110, STAT1, STAT2, STBD1, STK10, STOM, SVIP, SYT14, TAC1, TAC3, TACR1, TACR2, TACR3, TAP1, TAP2, TAPBP, TARM1, TBXA2R, TMBIM1, TMC6, TMEM179B, TMEM63A, TNFRSF1B, TOM1, TRH, TRHR, TRIM10, TRIM14, TRIM17, TRIM2, TRIM22, TRIM25, TRIM26, TRIM29, TRIM3, TRIM31, TRIM35, TRIM38, TRIM45, TRIM46, TRIM48, TRIM5, TRIM6, TRIM62, TRIM68, TRIM8, TRIO, TRPM2, TSPAN14, USP18, UTS2, UTS2B, UTS2R, VAMP8, VNN1, XAF1, XCL1, XCL2, XCR1, ZPBP2

Column: 41588_2023_1327_MOESM5_ESM.xlsx-ClinVar_evidence-GeneSymbol; 41588_2023_1327_MOESM5_ESM.xlsx-ClinVar_evidence-HGNC_ID
Caption: and fasciitis related that are predicted to have a common determining gene module (Fig. **3**)  Detailed gene and gene module information for examples in Figs. 3c,d and 4c
Genes (48): ADAR, ALOX5, BST2, CD59, CIITA, DNMT3B, FRZB, GATA1, HCFC1, IFIH1, IFNAR2, IL12B, IL13, IRAK3, IRF5, IRF7, IRF8, IRF9, ISG15, KDM6A, KMT2A, KMT2B, KMT2D, LACC1, LAMTOR2, LRP5, LRP6, MAGT1, MECOM, NBEAL2, NLRC4, NLRP3, RUNX1, SAMHD1, SOST, SP110, STAT1, STAT2, TAP1, TAP2, TAPBP, TBX21, TERT, TINF2, TNF, WNT1, WNT10A, WNT10B

Column: 41588_2023_1327_MOESM5_ESM.xlsx-Reporpusing_fig3D-ENSG; 41588_2023_1327_MOESM5_ESM.xlsx-Reporpusing_fig3D-gene_name
Caption: and fasciitis related that are predicted to have a common determining gene module (Fig. **3**)  Detailed gene and gene module information for examples in Figs. 3c,d and 4c
Genes (5): CD80, IFNAR1, IFNAR2, IL1A, PTGS2

Column: 41588_2023_1327_MOESM5_ESM.xlsx-REporpusing_fig4C-ENSG; 41588_2023_1327_MOESM5_ESM.xlsx-REporpusing_fig4C-gene_name
Caption: and fasciitis related that are predicted to have a common determining gene module (Fig. **3**)  Detailed gene and gene module information for examples in Figs. 3c,d and 4c
Genes (20): ADRA1A, ADRA1B, ADRA1D, AGTR1, AVPR1A, AVPR1B, CHRM1, CHRM3, CHRNB4, CYSLTR1, EDNRA, EDNRB, F2, GHSR, HRH1, HTR2B, OXTR, PTGER1, TACR1, TBXA2R

Column: 41588_2023_1327_MOESM4_ESM.xlsx-Overlapping_mod_gene_ClinVar-GeneSymbol; 41588_2023_1327_MOESM4_ESM.xlsx-Overlapping_mod_gene_ClinVar-HGNC_ID
Caption: of cell biology may have broad consequences across multiple traits. In total, we found **2**  Gene modules linked to each trait and their annotations
Genes (2138): A4GALT, AAAS, ABCA1, ABCA12, ABCA13, ABCB11, ABCB4, ABCC2, ABCG5, ABCG8, ABHD5, ABO, ACADM, ACADS, ACAN, ACD, ACE, ACKR1, ACSL4, ACTA2, ACTC1, ACTG2, ACTL6A, ACTN1, ACTN2, ACTN4, ACVR1, ACVR1B, ACVR2B, ACVRL1, ADA, ADA2, ADAM10, ADAM17, ADAMTS10, ADAMTS13, ADAMTS17, ADAMTS18, ADAMTS2, ADAMTS3, ADAMTSL2, ADAMTSL4, ADAR, ADCY1, ADCY10, ADCY3, ADCY5, ADCY6, ADGRV1, ADH1C, ADIPOQ, ADK, ADNP, ADORA2A, ADRA2C, ADRB1, ADRB2, ADRB3, ADSL, AFP, AGA, AGK, AGPAT2, AGRN, AGRP, AGT, AGTR1, AHI1, AHR, AHSG, AIP, AIPL1, AK1, AK2, AK7, AKAP9, AKR1C2, AKR1C4, AKR1D1, ALB, ALDH1A3, ALDOA, ALMS1, ALOX12B, ALOX5, ALPL, AMBN, AMELX, AMER1, AMH, AMHR2, AMPD1, AMPD2, AMPD3, AMTN, ANAPC1, ANGPTL3, ANGPTL4, ANK1, ANK2, ANK3, ANKS3, ANKS6, ANLN, ANO5, ANO6, ANTXR2, AP1B1, AP1S1, AP1S2, AP1S3, AP2M1, AP2S1, AP3B1, AP3D1, AP4B1, AP4E1, AP4M1, AP4S1, APC, APCDD1, APOA1, APOA2, APOA4, APOA5, APOB, APOC2, APOC3, APOE, APOL1, APP, APPL1, APRT, APTX, AQP2, AR, ARAF, ARCN1, ARF1, ARG1, ARHGAP11A, ARHGAP21, ARHGAP26, ARHGAP29, ARHGAP31, ARHGDIA, ARHGEF1, ARHGEF10L, ARHGEF15, ARHGEF18, ARHGEF2, ARHGEF6, ARHGEF9, ARID1A, ARL13B, ARL6IP1, ARNT2, ARPC1B, ARR3, ARSA, ARSB, ART4, ARX, ASAH1, ASB10, ASH1L, ASH2L, ASIP, ASPH, ASPM, ASXL1, ASXL3, ATIC, ATM, ATN1, ATP13A2, ATP1A2, ATP6AP2, ATP6V0A2, ATP6V1A, ATP8B1, ATR, ATRX, ATXN1, ATXN3, ATXN7, AURKA, AURKB, AUTS2, AVP, AVPR2, AXIN1, AXIN2, B2M, B3GALNT1, B3GALT6, B3GAT3, B3GLCT, B4GALNT1, B4GALT1, B4GALT7, B4GAT1, B9D1, B9D2, BAP1, BARD1, BBS10, BCL10, BCL11A, BCL11B, BCO1, BCOR, BGLAP, BGN, BICD2, BIN1, BLM, BLOC1S3, BLOC1S6, BMP1, BMP15, BMP2, BMP4, BMP7, BMPER, BMPR1A, BMPR1B, BMPR2, BORCS5, BPTF, BRAF, BRCA1, BRCA2, BRCC3, BRD4, BRD7, BRIP1, BST2, BTK, BTNL2, BUB1, BUB1B, C19orf12, C1GALT1C1, C1QA, C1QB, C1QC, C1R, C1S, C2, C2CD3, C3, C3AR1, C4A, C5, C6, C7, C8A, C8B, C8orf34, C9, CACNA1A, CACNA1B, CACNA1C, CACNA1D, CACNA1E, CACNA1F, CACNA1G, CACNA1H, CACNA1S, CACNA2D1, CACNA2D2, CACNA2D4, CACNB2, CACNB4, CACNG2, CALCR, CALCRL, CALR, CALU, CAMTA1, CANT1, CAPN3, CARD11, CARTPT, CASP8, CASQ2, CASR, CATSPER1, CATSPER2, CBL, CBR3, CBX2, CC2D2A, CCDC22, CCDC88C, CCL11, CCL2, CCL5, CCND1, CCND2, CCNK, CCR5, CD19, CD247, CD27, CD36, CD3D, CD3E, CD3G, CD40, CD40LG, CD44, CD55, CD59, CD79A, CD81, CD8A, CDC14A, CDC42, CDC45, CDC6, CDC73, CDCA7, CDH11, CDH13, CDH2, CDH3, CDH4, CDH9, CDK12, CDK4, CDK5RAP2, CDK6, CDK8, CDKAL1, CDKN1B, CDKN1C, CDON, CDT1, CDX2, CEBPA, CEL, CELA2A, CENPE, CENPF, CENPT, CEP104, CEP120, CEP135, CEP152, CEP164, CEP19, CEP250, CEP290, CEP41, CEP55, CEP57, CEP63, CEP76, CEP78, CEP83, CEP97, CES1, CETP, CFC1, CFD, CFH, CFP, CFTR, CHAF1B, CHD1L, CHD3, CHD4, CHD8, CHEK1, CHEK2, CHI3L1, CHIT1, CHM, CHMP4B, CHN1, CHRDL1, CHRM3, CHRNA1, CHRNA2, CHRNA3, CHRNA4, CHRNA5, CHRNA7, CHRNB1, CHRNB2, CHRND, CHRNE, CHRNG, CHST14, CHST3, CHST6, CHSY1, CHUK, CIITA, CISD2, CISH, CIT, CITED2, CKAP2L, CLASP1, CLCF1, CLCN7, CLDN1, CLDN2, CLIP1, CLN6, CLP1, CLRN1, CLTC, CNBP, CNGB3, CNKSR2, CNNM2, CNOT2, CNPY3, CNTN4, COCH, COG1, COG2, COG4, COG5, COG6, COG7, COG8, COL10A1, COL11A1, COL11A2, COL12A1, COL13A1, COL17A1, COL18A1, COL1A1, COL1A2, COL22A1, COL25A1, COL27A1, COL2A1, COL3A1, COL4A1, COL4A2, COL4A3, COL4A4, COL4A5, COL4A6, COL5A1, COL5A2, COL6A1, COL6A2, COL6A3, COL7A1, COL8A2, COL9A1, COL9A2, COL9A3, COLEC10, COLEC11, COLGALT1, COLQ, COPA, COPB2, CP, CPAP, CPN1, CPT1A, CPT2, CR2, CRADD, CRB1, CRBN, CREB3L1, CREBBP, CRH, CRHR1, CRHR2, CRIPTO, CRLF1, CRLF2, CRNKL1, CRTAP, CSF1R, CSF2RA, CSF2RB, CSF3R, CSNK1D, CSNK1E, CSNK2A1, CSPP1, CSRP3, CST3, CSTB, CTBP1, CTC1, CTCF, CTHRC1, CTLA4, CTNNB1, CTPS1, CTSA, CTSC, CTSD, CTSF, CTSK, CUBN, CUL3, CUL4B, CUL7, CUX1, CUX2, CWC27, CXCR1, CXCR4, CYB561, CYB5A, CYB5R3, CYBA, CYBB, CYP11A1, CYP11B1, CYP11B2, CYP17A1, CYP19A1, CYP1B1, CYP21A2, CYP26B1, CYP26C1, CYP27A1, CYP2A6, CYP2B6, CYP2C19, CYP2C8, CYP2C9, CYP2D6, CYP2E1, CYP2U1, CYP3A4, CYP3A5, CYP4F2, DAXX, DCAF17, DCAF6, DCLRE1C, DCN, DCTN1, DDB2, DDOST, DDX3X, DDX41, DDX6, DEGS1, DES, DGAT1, DGUOK, DHCR7, DHH, DHX16, DHX38, DIAPH3, DICER1, DIS3, DISP1, DLC1, DLX3, DMD, DMP1, DNA2, DNAAF1, DNAAF3, DNAH1, DNAH5, DNAH8, DNAI2, DNAJC5, DNAJC6, DNAL4, DNM1, DNM2, DNMT1, DNMT3A, DNMT3B, DOCK2, DOLK, DONSON, DPM1, DPP10, DPP6, DPYD, DRD2, DRD4, DRD5, DSP, DSPP, DTNBP1, DVL1, DVL3, DYM, DYNC1H1, DYNC1I2, DYNC2H1, DYNC2I1, DYNC2I2, DYNC2LI1, DYNLT2B, DYSF, EBP, EDAR, EDC3, EDN1, EDN3, EDNRA, EDNRB, EED, EEF1A2, EEF1B2, EEF1D, EEF2, EFL1, EFTUD2, EGF, EGFR, EGLN1, EGR2, EHMT1, EIF1AX, EIF2S3, EIF3F, EIF3G, EIF4A3, EIF4E, EIF4G1, ELANE, ELN, ELOC, ELOVL1, ELOVL4, ELOVL5, ELP4, EMD, EMP2, EMX2, ENAM, ENG, ENPP1, ENTPD1, EOGT, EP300, EPAS1, EPB42, EPHX1, EPO, EPOR, EPS8, ERC1, ERCC1, ERCC2, ERCC3, ERCC4, ERCC5, ERCC8, ERI1, ESCO2, ESPN, ESR2, ESRP1, ESRRB, ETS1, EVC, EVC2, EXOC4, EXOSC2, EXOSC3, EXOSC8, EXOSC9, EXT1, EXT2, EZH2, F10, F11, F12, F13A1, F13B, F2, F5, F7, F8, F9, FA2H, FADD, FAM20A, FAM20C, FAN1, FANCA, FANCB, FANCC, FANCD2, FANCE, FANCF, FANCG, FANCI, FANCL, FANCM, FBLN5, FBN1, FBN2, FBXL3, FBXL4, FBXO11, FBXO31, FBXO38, FBXO7, FBXW7, FCGR1A, FDFT1, FERMT3, FFAR4, FGA, FGB, FGF12, FGF14, FGF23, FGF3, FGF8, FGG, FIBP, FITM2, FKRP, FLG2, FLT4, FMO3, FN1, FNDC3B, FOLR1, FOXE1, FOXJ1, FOXL2, FOXP1, FOXP3, FRZB, FSHB, FSHR, FTH1, FTL, FTSJ1, FUCA1, FUS, FUT1, FUT2, FUT8, FUZ, FZD2, FZD3, FZD4, FZD6, GAA, GABBR2, GABRA1, GABRA2, GABRA5, GABRB1, GABRB2, GABRB3, GABRD, GABRE, GABRG2, GAL, GALNS, GALNT12, GAN, GATA1, GATA3, GATA4, GATA6, GATAD2B, GBA1, GBE1, GCH1, GCK, GCKR, GCNT2, GDF2, GDF3, GDF5, GDF6, GDI1, GEMIN4, GGCX, GH1, GHR, GHRHR, GHRL, GHSR, GIGYF2, GINS1, GJA8, GJB1, GJB2, GJB4, GK, GLA, GLB1, GLDN, GLE1, GLI1, GLI2, GLI3, GLIS3, GLMN, GM2A, GMDS, GMNN, GNA11, GNA14, GNAI2, GNAI3, GNAL, GNAO1, GNAQ, GNAS, GNAT1, GNAT2, GNB1, GNB3, GNB4, GNB5, GNPAT, GNRH1, GNRHR, GNS, GORAB, GOSR2, GP1BA, GP1BB, GP9, GPC3, GPC4, GPC6, GPD1, GPD2, GPHN, GPIHBP1, GPR101, GPR143, GPR68, GPSM2, GREM1, GREM2, GRIA3, GRIA4, GRIN1, GRIN2A, GRIN2D, GRM1, GRM6, GRM7, GRM8, GRN, GSPT2, GSTP1, GTF2E2, GTF2H5, GTPBP2, GUCY1A1, GUSB, HAAO, HACE1, HAVCR1, HAVCR2, HBA1, HBA2, HBB, HBG1, HBG2, HCFC1, HCRT, HDAC1, HDAC3, HDAC4, HDAC6, HDAC8, HDC, HECW2, HELLS, HERC1, HERC2, HEXA, HEXB, HFE, HGF, HGSNAT, HHAT, HIKESHI, HINT1, HJV, HLA-A, HLA-B, HLA-C, HLA-DPB1, HLA-DRB1, HMGA1, HMGA2, HMGCS2, HNF1A, HNF1B, HNF4A, HNRNPA1, HNRNPA2B1, HNRNPDL, HNRNPH2, HNRNPK, HNRNPR, HNRNPU, HOXA1, HOXA2, HOXC13, HP, HPCA, HPRT1, HPSE2, HRAS, HRG, HS3ST1, HS6ST1, HS6ST2, HSD11B1, HSD11B2, HSD17B3, HSD3B1, HSD3B2, HSPA1A, HSPA1B, HSPA1L, HSPA9, HSPG2, HTR1A, HTR2A, HTR2C, HUWE1, HYAL1, HYOU1, ICAM1, ICOSLG, IDH1, IDS, IDUA, IER3IP1, IFIH1, IFITM3, IFNAR2, IFNG, IFNGR1, IFNGR2, IFNL3, IFT122, IFT140, IFT27, IFT54, IFT57, IGF1, IGF2, IGF2R, IGFALS, IGFBP4, IGFBP7, IHH, IKBKB, IKZF1, IL10, IL10RA, IL10RB, IL11RA, IL12B, IL12RB1, IL13, IL17F, IL17RA, IL17RD, IL18BP, IL1B, IL1RN, IL21, IL21R, IL2RA, IL2RB, IL2RG, IL4R, IL6, IL6R, IL6ST, IL7, IL7R, IMPA1, IMPDH1, IMPDH2, INCENP, INO80, INPP5B, INPP5E, INS, INSL3, INTS1, INTS8, INTU, IQCB1, IRAK3, IRAK4, IRF1, IRF3, IRF4, IRF5, IRF6, IRF7, IRF8, IRF9, ISG15, ITCH, ITGA2B, ITGA3, ITGA6, ITGA7, ITGA8, ITGB1, ITGB2, ITGB3, ITGB4, ITGB6, ITIH4, ITPA, ITPR1, ITPR2, ITSN1, ITSN2, JAG1, JAGN1, JAK1, JAK2, JAK3, JUP, KALRN, KANSL1, KAT6A, KAT6B, KBTBD13, KCNA1, KCNA2, KCNA4, KCNA5, KCNC1, KCND1, KCND3, KCNE1, KCNE2, KCNH1, KCNH2, KCNJ10, KCNJ2, KCNJ5, KCNJ6, KCNMA1, KCNN2, KCNN3, KCNN4, KCNQ1, KCNQ2, KCNQ3, KCNQ4, KCNQ5, KCTD3, KCTD7, KDM1A, KDM6A, KDR, KERA, KIAA0586, KIAA0753, KIAA1549, KIF11, KIF14, KIF1A, KIF1B, KIF1C, KIF21A, KIF22, KIF23, KIF2A, KIF4A, KIF5A, KIF5B, KIF6, KIF7, KIR3DL1, KISS1, KISS1R, KITLG, KIZ, KLC2, KLHL10, KLHL24, KLHL3, KLHL40, KLHL41, KLK4, KLKB1, KMT2A, KMT2B, KMT2C, KMT2D, KMT2E, KMT5B, KNG1, KNL1, KRAS, KREMEN1, L1CAM, LACC1, LAMA1, LAMA2, LAMA3, LAMA4, LAMA5, LAMB1, LAMB2, LAMB3, LAMC2, LAMC3, LAMP2, LAMTOR2, LAS1L, LAT, LCA5, LCAT, LCK, LDB3, LDLR, LDLRAP1, LEP, LEPR, LGI1, LGR4, LHB, LHCGR, LHFPL5, LHX3, LIFR, LIG4, LIMA1, LIPC, LIPE, LIPH, LITAF, LMAN1, LMAN2L, LMF1, LMNA, LMNB1, LMOD1, LNPK, LOX, LOXL1, LPA, LPAR6, LPCAT2, LPIN1, LPIN2, LPL, LRAT, LRMDA, LRP1, LRP12, LRP2, LRP5, LRP6, LRP8, LRPAP1, LRSAM1, LTA, LYZ, MAD1L1, MAD2L2, MAF, MAFA, MAFB, MAGED2, MAGT1, MALT1, MAMLD1, MAN1B1, MAN2B1, MANBA, MAOA, MAP2K1, MAP2K2, MAP4K4, MAPK1, MAPKAPK3, MARK3, MASP1, MATN3, MATR3, MAX, MBD5, MBL2, MBOAT7, MBTPS1, MC1R, MC2R, MC3R, MC4R, MCC, MCFD2, MCM2, MCM4, MCM5, MCM6, MCM8, MCM9, MECOM, MECP2, MED12, MED13, MED13L, MED17, MED23, MED24, MED25, MEF2A, MEF2C, MEIOB, MEN1, MEST, MET, MFAP5, MFSD8, MGA, MGAT2, MIB1, MID1, MIP, MITF, MKS1, MLH1, MLH3, MME, MMP1, MMP13, MMP14, MMP2, MMP20, MMP3, MMP8, MND1, MOCS1, MOCS2, MPL, MPO, MRAP, MRAP2, MRAS, MRC1, MRE11, MRPS7, MSH2, MSH3, MSH5, MSH6, MSR1, MSTN, MTA3, MTAP, MTNR1B, MTTP, MUC1, MUC5B, MUTYH, MVK, MXRA8, MYBPC1, MYBPC3, MYC, MYD88, MYH10, MYH11, MYH14, MYH2, MYH3, MYH6, MYH7, MYH7B, MYH8, MYH9, MYL1, MYL2, MYL3, MYL4, MYLK, MYO18B, MYO1E, MYO5A, MYO6, MYO9A, MYO9B, MYOCD, MYOD1, MYOM1, MYOZ2, MYPN, MYSM1, NACC1, NAGA, NBAS, NBEAL2, NBN, NCAPD2, NCAPD3, NCAPH, NCOR1, NCOR2, NCSTN, NDE1, NDP, NDST1, NEB, NECAP1, NEDD4L, NEK2, NEK9, NEU1, NEUROD1, NEUROG3, NF1, NFASC, NFIB, NFKB1, NFKB2, NFKBIA, NHLRC2, NID1, NIN, NINL, NIPAL4, NIPBL, NKX2-5, NKX6-2, NLRC4, NLRP1, NLRP3, NODAL, NOG, NONO, NOTCH1, NOTCH2, NOTCH3, NPAS2, NPC1L1, NPC2, NPHP1, NPHP4, NPM1, NPSR1, NR0B2, NR1H3, NR1H4, NR3C2, NRAS, NRIP1, NSD1, NSD2, NSMCE2, NT5C2, NT5C3A, NT5E, NTNG2, NUDT2, NUP107, NUP133, NUP155, NUP188, NUP205, NUP214, NUP37, NUP62, NUP85, NUP88, NUP93, NUP98, OBSCN, OCLN, OCRL, ODAD1, ODAD2, ODAPH, OFD1, OGT, OLR1, OPCML, OPRD1, OPRM1, OPTN, ORC1, ORC4, ORC6, OSMR, OTOA, OTOG, P2RY11, P2RY12, P3H1, P3H2, P4HA2, P4HB, PABPN1, PACS1, PADI3, PAFAH1B1, PALB2, PARD3B, PARP10, PAX4, PAX6, PBRM1, PBX1, PCDH19, PCGF2, PCK1, PCNA, PCNT, PCSK9, PDCD1, PDE10A, PDE11A, PDE1C, PDE2A, PDE4D, PDE6A, PDE6B, PDE8B, PDGFB, PDGFRB, PDIA3, PDX1, PDXK, PDYN, PEX12, PGM1, PHC1, PHF20, PHF21A, PHF8, PI4KA, PIAS1, PIBF1, PIK3C2A, PIK3CA, PIK3R1, PIK3R2, PISD, PKLR, PLA2G2A, PLA2G4A, PLA2G6, PLA2G7, PLAG1, PLAU, PLCB1, PLCB4, PLCE1, PLD1, PLD3, PLEC, PLG, PLIN1, PLK4, PLN, PLOD1, PLOD2, PLOD3, PLTP, PMP22, PMS1, PMS2, PNLIP, PNP, PNPLA2, PNPLA3, PNPT1, POGLUT1, POGZ, POLA1, POLD1, POLE, POLH, POLK, POLR1A, POLR1C, POLR1D, POLR2A, POLR2E, POMC, POMGNT1, POMK, POMP, PON1, POR, PORCN, POT1, PPARA, PPARG, PPIB, PPP2CA, PPP2R1A, PPP2R1B, PPP2R5C, PPP2R5D, PPP3CA, PQBP1, PRC1, PRDM13, PRF1, PRICKLE1, PRICKLE2, PRKACA, PRKCA, PRKCB, PRKCG, PRKCH, PRKCQ, PRKCSH, PRKDC, PRKG1, PRKN, PRLR, PROC, PROK2, PROKR2, PROM1, PROS1, PROZ, PRPF3, PRPF31, PRPF4, PRPF6, PRPF8, PSAP, PSEN1, PSMA3, PSMA6, PSMB4, PSMB8, PSMB9, PSMC3, PSMD11, PSMD12, PSMD3, PSTPIP1, PTCH1, PTCH2, PTDSS1, PTEN, PTF1A, PTGDR, PTGER2, PTGFR, PTGIS, PTGS1, PTH, PTH1R, PTH2R, PTHLH, PTPN1, PTPN11, PTPN14, PTPN22, PTPRC, PTPRJ, PUF60, PUM1, PYGB, RAB11B, RAB18, RAB23, RAB27A, RAB33B, RAB39B, RAB3GAP1, RAB3GAP2, RAB7A, RAC2, RAC3, RAD21, RAD50, RAD51, RAD51B, RAD51C, RAD51D, RAD54B, RAD54L, RAD9B, RAF1, RALA, RANBP2, RAPSN, RARA, RARB, RASA3, RB1, RBBP8, RBCK1, RBFOX2, RBM10, RBM8A, RBMX, RBP4, RBPJ, RCOR1, RDH11, RDH12, RDH5, REC8, RECQL, RECQL4, REEP1, REEP2, REEP6, RELA, RELB, REN, REPS1, REST, RETN, REV3L, RFC1, RGR, RGS9BP, RHO, RHOBTB2, RHOH, RIC1, RIGI, RIN2, RINT1, RLBP1, RLIM, RNASEH2A, RNASEL, RNASET2, RNF113A, RNF168, RNF31, RNF43, RNF6, RNPC3, ROCK1, ROR2, RORA, RORC, RP1, RPE65, RPGRIP1, RPGRIP1L, RPL10, RPL11, RPL13, RPL15, RPL18, RPL21, RPL26, RPL27, RPL35, RPL35A, RPL5, RPS10, RPS15A, RPS17, RPS19, RPS23, RPS24, RPS26, RPS27, RPS28, RPS29, RPS6KA3, RPS7, RPSA, RRM2B, RSPO1, RSPO2, RSPO4, RSRC1, RTEL1, RUNX1, RUNX2, RXRA, RYR1, S1PR2, SACK1H, SALL4, SAMD9, SAMD9L, SAMHD1, SAR1B, SASS6, SCARB1, SCARB2, SCN10A, SCN11A, SCN1A, SCN1B, SCN2A, SCN2B, SCN3A, SCN3B, SCN4A, SCN4B, SCN5A, SCN8A, SCN9A, SCUBE2, SDC3, SDCCAG8, SEC23A, SEC23B, SEC24D, SEC31A, SEC61A1, SECISBP2, SELENOI, SELP, SERPINA1, SERPINA7, SERPINB6, SERPINC1, SERPIND1, SERPINE1, SERPINF2, SERPING1, SERPINH1, SETBP1, SETD1A, SETD1B, SETD2, SEZ6, SF3B1, SF3B2, SF3B4, SFRP4, SFTPA2, SFTPB, SFTPC, SGCG, SGO1, SGO2, SGSH, SH3KBP1, SHH, SIN3A, SIX3, SLC10A2, SLC11A1, SLC12A5, SLC18A3, SLC19A2, SLC24A4, SLC25A20, SLC26A2, SLC2A2, SLC2A5, SLC30A2, SLC30A8, SLC35A1, SLC35A2, SLC35D1, SLC39A14, SLC39A5, SLC44A4, SLC4A11, SLC5A1, SLC6A4, SLC9A3, SLCO1B1, SLURP1, SLX4, SMAD6, SMAD7, SMAD9, SMARCA1, SMARCA2, SMARCA4, SMARCA5, SMARCAL1, SMARCB1, SMARCC1, SMARCC2, SMARCD1, SMC1A, SMC3, SMCHD1, SMG9, SMIM1, SMN1, SMN2, SMO, SMPD1, SNAI2, SNAP25, SNAP29, SNAPIN, SNIP1, SNRNP200, SNRPA, SNRPB, SNRPE, SNX27, SON, SORT1, SOS2, SOST, SOX2, SOX4, SP110, SPAG17, SPARC, SPDL1, SPINT2, SPOP, SPRED1, SPRTN, SPTA1, SPTAN1, SPTB, SPTBN2, SPTBN4, SRCAP, SRD5A2, SRD5A3, SRGAP1, SRGAP2, SRP54, SRP72, SSR4, ST3GAL3, ST3GAL5, STAG1, STAG2, STAG3, STAMBP, STAR, STAT1, STAT2, STAT3, STAT4, STAT5B, STIL, STN1, STRA6, STS, STT3A, STT3B, STUB1, STX11, STX16, STX1B, STX7, STXBP2, SUFU, SULT2B1, SUMF1, SUMO1, SUZ12, SVIL, SYCE1, SYCP2, SYCP3, SYNE1, SYNE2, SYNE4, SYNGAP1, SYNJ1, SYT1, SYT14, SYT2, TAC3, TACR3, TAF1, TAF13, TAF6, TAF8, TAP1, TAP2, TAPBP, TARDBP, TAS2R16, TAS2R38, TBC1D8B, TBCD, TBL1X, TBL1XR1, TBP, TBX18, TBX21, TBX5, TBXA2R, TCAP, TCF12, TCF3, TCF7L2, TCN1, TCTN1, TCTN2, TCTN3, TDP1, TECR, TECTA, TEK, TERT, TF, TFG, TFRC, TGFB2, TGFB3, TGFBR1, TGFBR2, THAP11, THBD, THBS2, THOC2, THOC6, THPO, THRA, THRB, THSD1, TIA1, TIMP3, TINF2, TK2, TLL1, TLR1, TLR2, TLR3, TLR5, TLR8, TMC6, TMEM107, TMEM216, TMEM231, TMEM63A, TMEM67, TMX2, TNC, TNF, TNFAIP3, TNFRSF11A, TNFRSF11B, TNFRSF13B, TNFRSF13C, TNFRSF4, TNFSF11, TNNC1, TNNI2, TNNI3, TNNT1, TNNT2, TNNT3, TNR, TNRC6A, TNXB, TOE1, TOP1, TOP3A, TP53, TPCN2, TPK1, TPM1, TPM2, TPM3, TRAF5, TRAF7, TRAIP, TRAK1, TRAPPC2, TRAPPC2L, TRAPPC3, TRAPPC4, TRAPPC6B, TRAPPC9, TRDN, TRHR, TRIM2, TRIM32, TRIM36, TRIM37, TRIM71, TRIM8, TRIO, TRIP11, TRIP12, TRIP13, TRPM4, TRRAP, TSEN15, TSHB, TSHR, TSPAN7, TTBK2, TTC1, TTC21B, TTK, TTLL5, TTN, TTR, TUB, TUBA1A, TUBA3E, TUBA4A, TUBB, TUBB4A, TUBB4B, TUBB8, TUBG1, TUBGCP2, TUBGCP4, TUBGCP6, TWIST1, TWIST2, TXNL4A, TYK2, TYMP, TYMS, TYROBP, U2AF1, UBA1, UBA5, UBE2A, UBE2T, UBE3A, UBE3B, UBE4A, UBIAD1, UBN1, UBQLN1, UBQLN2, UBR1, UBR4, UBTF, UGDH, UGT1A1, UGT1A4, UGT1A9, UGT2B10, UGT2B15, UGT2B17, ULK4, UMOD, UMPS, UNC13D, UNC93B1, UNG, UPF3B, USB1, USF1, USH2A, USP11, USP18, USP7, USP8, UVSSA, VAMP1, VAMP2, VANGL1, VANGL2, VCAN, VCL, VCP, VDR, VEGFA, VEGFC, VHL, VIM, VLDLR, VMA21, VNN1, VPS11, VPS33A, VPS33B, VPS35, VPS45, VPS51, VPS53, VWCE, VWF, WDR19, WDR35, WDR72, WFS1, WNT1, WNT10A, WNT10B, WNT2B, WNT3, WNT4, WNT5A, WNT7A, WNT7B, WRN, WT1, WWOX, XBP1, XDH, XPA, XPC, XPNPEP2, XPO1, XRCC1, XRCC2, XRCC3, XRCC4, XYLT1, XYLT2, YEATS2, YEATS4, YWHAE, YWHAG, YY1, ZAP70, ZBTB16, ZDHHC15, ZEB1, ZEB2, ZFC3H1, ZFHX3, ZFYVE16, ZIC3, ZNF462, ZNF804A
